Paper: PMC9273215
Source: Rummagene, which extracts columns of genes from supplementary tables. Genes are given as human symbols even where the study used another organism, and not in the table's order.

Column: elife-76903-supp1.csv--Unnamed_1
Caption: exome and whole-genome sequences (Karczewski et al., 2020; Figure 1A, Figure 1—figure supplement 1, **Supplementary file 1**)  Inward rectifier missense variants in ClinVar and gnomAD (as of March 25, 2022).Inward rectifier variants listed in ClinVar and gnomAD along with their expert-reviewed clinical significance (if any). For variants in genes other than KCNJ2 (i.e., KCNJx), the corresponding Kir2.1 residue, Kir2.1-Flag residue, and amino are listed (‘kir21_resno,’ ‘kir21_FLAG_resno,’ ‘kir21_resid,’ respectively). If the residue in KCNJx is equivalent to KCNJ2, the ‘KCNJx_eq_KCNJ2’ column is flagged ‘1,’ and ‘0’ if the residue is different
Genes (16): KCNJ6 KCNJ8 KCNJ5 KCNJ10 KCNJ15 KCNJ12 KCNJ11 KCNJ2 KCNJ1 KCNJ14 KCNJ18 KCNJ9 KCNJ16 KCNJ13 KCNJ4 KCNJ3

Column: elife-76903-supp4.csv--Unnamed_1
Caption: of 26 of the 53 expert-reviewed pathogenic or conflicting variants that cause Kir2.1 disorders (**Supplementary file 4**)  Predicted mechanism of pathogenic/conflicting interpretation inward rectifier variants.For all inward rectifier variants listed in ClinVar (as of March 25, 2022) with pathogenic or conflicting interpretation, we predicted mechanism underlying the variants disease phenotype (‘predicted_phenotype’): 'lof_s': loss of surface expression; 'gof_s': gain of surface expression; 'lof_f': loss of function (conduction); 'gof_f': gain of function (conduction)
Genes (9): KCNJ6 KCNJ13 KCNJ11 KCNJ5 KCNJ18 KCNJ1 KCNJ2 KCNJ10 KCNJ16
